Paper: PMC8668869
Gene lists read by software from the paper's tables and supplementary files (Rummagene). Names were converted to human gene symbols, whatever the organism studied; row order is not kept.

Column: fpsyt-12-771144.nxml--Unnamed_0
Caption: (45, 344). Most these genes are associated with neurons, neurotransmitters or synaptic plasticity (345–347). **Table 1**  Genes in GPR109A-COX-prostaglandin pathways matched against 128 GWAS schizophreniaHCAR2PLA2G4APLA2G6PTGS1PTGS2PTGDSPTGES2PEGER2PTGER4PPARG
Genes (9): HCAR2 PLA2G4A PLA2G6 PPARG PTGDS PTGER4 PTGES2 PTGS1 PTGS2
